Paper: PMC7648688
Source: Rummagene, which extracts columns of genes from supplementary tables. Genes are given as human symbols even where the study used another organism, and not in the table's order.

Column: ECAM2020-3236768.nxml--Gene_name
Caption: relationship, which should be omitted from it. Thus, 62 remaining targets are presented in **Table 3**  Potential targets related to IS and ATIL6TNFMAPK1PTGS2IL1BVEGFAJUNTLR4MMP9NOS3MAPK14MPOPPARGSERPINE1MMP2HIF1AHMOX1KDRMMP1NOS2MMP3PTGS1PLA2G1BF3F2PLA2G4APTGESIGF1RNFE2L2PPARAPLATTLR7NR3C1F2RPLA2G2ANQO1PIK3CAPARP1NAMPTESR2SHHPLA2G6RAC1FABP4VDRLTA4HTBXAS1PLA2G7P2RX7PIK3CGFABP1G6PDITGALODC1PSEN1NR3C2FADS1HDAC9PRKCHLIMK1PDE4DKCNQ1
Genes (62): ESR2 F2 F2R F3 FABP1 FABP4 FADS1 G6PD HDAC9 HIF1A HMOX1 IGF1R IL1B IL6 ITGAL JUN KCNQ1 KDR LIMK1 LTA4H MAPK1 MAPK14 MMP1 MMP2 MMP3 MMP9 MPO NAMPT NFE2L2 NOS2 NOS3 NQO1 NR3C1 NR3C2 ODC1 P2RX7 PARP1 PDE4D PIK3CA PIK3CG PLA2G1B PLA2G2A PLA2G4A PLA2G6 PLA2G7 PLAT PPARA PPARG PRKCH PSEN1 PTGES PTGS1 PTGS2 RAC1 SERPINE1 SHH TBXAS1 TLR4 TLR7 TNF VDR VEGFA
